Paper: PMC11419411
Gene lists read by software from the paper's tables and supplementary files (Rummagene). Names were converted to human gene symbols, whatever the organism studied; row order is not kept.

Column: ijo-65-05-05692.nxml-Table_I-Gene
Genes (11): CCL5, DDR2, FZD8, IFITM3, MAZ, RBM3, SIRT5, TBX2, TNFRSF12A, TNFSF11, UBE2S
